Paper: PMC10897522 (part 2 of 4)
Gene lists read by software from the paper's tables and supplementary files (Rummagene). Names were converted to human gene symbols, whatever the organism studied; row order is not kept.

Column: mmc3.xlsx-mPMN-MDSC_gene_signature-Unnamed_1
Genes (1925): POLR1B, EEIG2, PRDX6, TCAIM, MTHFD2L, WDR11, MRPS15, SLC25A26, ETFA, CD52, PCED1B, UBL4A, TTC5, GNL3, PHC1, TMCO1, ACAA2, VCAN, PLEC, THBS1, GOT1, PSMA1, PDIA6, FLYWCH2, ATP9A, GTF2H3, STT3A, RETN, DDB1, UCP2, MKI67, DOK2, FECH, ZSWIM7, PLEKHA5, PNPLA4, CAPG, FCRL1, NHLRC3, ANKRD40, RFTN1, RPE, NMT1, PES1, RCC1, BFAR, AK2, PIGP, TNRC6A, HDAC8, RLIG1, TIMM23, TMCO4, ATG4A, RPL10A, CAPNS1, SH3TC1, MT-ND4L, SFXN5, CUL1, ANXA6, CLNS1A, GIMAP1, SPATA20, PRXL2C, MTMR11, FOXP3, ICE2, VTI1B, APOBEC3H, EML2, CD8B, HIGD2A, LMAN1, RAP1GDS1, LANCL1, KPNA5, RNF115, FBXO4, TLR7, ORC6, CD96, INHBA, CYC1, APP, HRH4, TSPAN31, PA2G4, COX16, PUS7L, PHF6, CCNC, TOMM5, ATP5F1C, SLC3A2, FBXO44, MRPL52, CAMK4, CAAP1, TFDP1, CDK5, CYFIP1, SLC12A2, MRPS21, QRSL1, NUDCD1, NDUFAF2, CCT7, PDZD11, ARL8B, PGAM1, PHKG1, VMA21, EVL, ZNF331, NDUFA12, TPP1, NOL7, TTC13, MRPS18B, CD44, NDUFS1, API5, IMP4, CAVIN2, RPS6, ERI3, RPN2, KBTBD6, BLVRB, NDUFB8, CD101, NDUFB7, TMEM230, VPS13A, MRPL15, RUVBL1, SLC25A46, MCUB, RAB4A, NUP188, HNRNPA1, SNRPD1, POLR3C, SYNGR2, PLAC8, ARL14EP, SEPTIN6, PCYOX1L, DUSP12, ATP1A1, TDRD3, MCM4, IDH3G, PPIL3, TIMM21, LSM2, SKIC3, CHID1, COMMD9, VIM, EIF4E, DHX37, GMPS, ALG1, NDUFB10, CTSL, PRNP, CCNB2, PRTN3, WDR75, POLR3H, MRPL19, DHRS3, NIPAL3, TGIF1, TMEM87A, TGFBI, MARCO, EXOSC7, POLD2, LMF1, MAD2L1, ASL, RBIS, LDHA, NUP43, RSL1D1, NDUFA13, UFC1, RCL1, ELP1, PHKB, CTNND1, NCDN, AARS1, H1-3, PFDN1, SLC25A12, SLC35F6, MRM3, TCTN3, ADAP2, MMP9, MS4A4A, GOLIM4, ADSL, SESN1, OTULINL, RAB30, SH3D19, MRPL48, CRTC3, RAB29, RPL7, MLH3, SCAMP3, L2HGDH, SEC61A1, PSMB2, MYOF, IBTK, YWHAH, UHRF1, DPP3, RPL35, GTF2A2, SMC2, SFT2D2, GIMAP7, COG2, KPNA2, FUCA2, TMEM209, RPAP1, SDAD1, TSPAN3, UROD, ARHGAP31, MRPL57, NSMCE1, PDK2, KCNAB2, MZT2A, EIF2A, ORMDL1, PSMC5, STAT4, VAMP7, LDLRAP1, WDR36, ZMYND11, R3HDM1, RBBP4, POLE, APOBEC3C, EIF2B2, SMAD5, PLXNB2, LDHB, CARF, SLC38A5, CXCR3, ERP29, SNAP47, RDH11, HEXA, SLC29A3, DSE, CRLS1, THYN1, FAM219B, COX11, TPGS2, NABP2, RPS14, MANEA, ELP3, DTL, H3C10, IKBKE, CD3G, ANXA2R, KIR2DL1, TPMT, HDAC6, PRR5, CD48, ZNF593, MFAP3L, SUCLG1, BCL2L2, NDUFA9, SHTN1, E2F5, MRPL37, CRYBG3, BTG3, MRPS5, ATG101, EEF2KMT, PIGU, FADS1, ZNF337, ZNHIT6, CUTA, IRF8, BOLA3, IL21R, CWC27, NHP2, CNOT9, PRPF31, RPL18A, GCHFR, RPL23A, SOX4, GZMM, ZNF451, MYBBP1A, KMO, DNAJC19, RBX1, FTSJ1, DHFR, MRPL16, ACADM, AKR1B1, TUBGCP5, ABI2, CYBB, SLFN13, PDCL3, SWAP70, ZC3H14, SH2D1B, AP1S2, ERC1, CCT8, KIR2DL4, NUP107, ACP1, TBCK, IER3IP1, TAF1B, RPLP2, S1PR1, TMEM41A, UTP4, ALDH3A2, IMMT, C19orf33, RNASE3, RGCC, NUCB2, OLFM4, GLUD1, MRPL11, PNPO, PRIM1, PLTP, ERCC3, WDR54, PTRHD1, CD84, PALLD, TMEM42, SEH1L, ORC1, SNX14, POLR2K, NDUFS4, ARG2, PRKCA, MPG, NEIL1, RPL13A, DBI, CDK4, UROS, HDDC2, CCT4, MRPS23, DFFA, TNNT1, MIS18A, AAR2, PSMD11, ERLEC1, P4HB, RPL3, AKT3, IARS2, PEX14, MAGED2, NUP205, MRPL45, OPN3, DNAJC17, COXFA4, RIOK2, OSBPL3, MT-CO2, TRPV2, STIL, HMBS, CCDC12, NRAS, NVL, RTCB, UQCC1, PANK3, PTPA, WDR77, CALU, CD38, RIN2, VRK1, VPS11, CYP20A1, PPP2R1A, TCEAL8, RPF2, TRMT6, SLC5A6, KIAA1586, BLMH, EPB41L3, SPNS3, TMEM254, CENPN, PAK1IP1, HADHA, PPOX, TPM1, GPAT4, CA5B, SLC39A8, DPH2, PIH1D1, TAB1, TM2D1, MRPL35, MED9, NDUFA8, AFMID, HAUS1, NAF1, DDOST, SCD, ECI2, CTR9, MCPH1, IPO5, ATG10, ATRAID, DDX1, HBEGF, BDH1, KIR2DL3, CD247, VDAC2, HPF1, RCAN3, AGBL5, RPL29, FAABTP, SKAP1, CHD9, ATP6V1D, TULP4, SNRPD2, RPS18, BANF1, TMEM52B, NCAPD3, CLN8, PSMB5, PARP1, SUGT1, CUX1, RRP7A, ZNF207, ACAT1, GYS1, NDUFB9, UBE2E2, FTO, DNAJC4, OST4, FXYD5, NOP16, PLBD2, DHRS4, CHM, MRPS35, THOC6, TMEM106C, MTREX, SNRPC, CSRP1, FUBP1, RPS27L, ARMH1, CTSA, SRD5A3, ERAL1, IFRD2, CTNNB1, SLC2A6, NEK9, FAHD2A, DRAM2, ANKRD10, NDUFB5, ACVR1B, ERH, NPM1, HYOU1, RDX, RASSF4, ADAM15, NSA2, CNTLN, SF3B3, RPL5, SNRNP40, FEM1B, ATP6V1C2, COPS9, MRPL12, TTYH2, AP1S1, PTDSS1, FCSK, ARMCX5, ASCC3, RPL14, SYNE1, MIF4GD, SNRPB2, PBDC1, ROGDI, HDIP1, TRIAP1, FCRL3, SOCS6, COA3, HTT, DNAJC11, PTPN7, ANKRD36, CCDC91, EFTUD2, RPL7A, MAGOHB, RNF8, MED10, TMEM161A, SLC35A4, METAP2, TCF19, NDUFS5, C1QBP, CREB3L2, PLD4, RBM45, TAF11, OSTC, LRBA, CPNE5, MRPL51, PCBD1, ZNF675, TIAM1, SLFN12L, BUB3, LARS1, LGALS12, COMMD1, MCCC2, NUP88, G6PC3, FARSA, URM1, WARS2, POLE4, LIMS1, PUM1, SMDT1, DHCR24, SELENOH, MRPS22, CMSS1, RITA1, XPO5, FBXO7, SMAD3, NSMCE4A, TEX2, CIAO2B, AHNAK, IDNK, MPO, SAE1, F13A1, MT-ATP8, ECH1, EXOG, USP14, UGCG, NCKAP1L, SHLD2, FLNA, AP1B1, FBXO21, MAT2A, CLEC5A, RAD51AP1, SLC7A6, MPHOSPH9, PROSER1, TRAF5, MTSS1, PTCD3, NIPSNAP3A, VPS35, SLFN11, CYB5B, MPHOSPH6, NBAS, BABAM1, PTGER2, CCDC107, FBL, COMMD7, CDC23, TMT1A, ZFHX3, NRIP1, PPBP, H2AC11, STX8, NUP210, RWDD1, ALG8, CD3E, MZB1, EEF1AKMT2, PYROXD1, CCDC92, DMAC2L, CEACAM8, TDG, RAN, RPS13, MDN1, MESD, FDX1, CYB5R2, UHMK1, CFAP97, GANC, IL27RA, RNASE2, CALR, TARDBP, DNASE1L1, OPA1, ZNF644, POGLUT1, KLRG1, NUDT9, SHPRH, CCDC86, NDUFS8, ST6GALNAC4, GEMIN2, NAGA, NREP, INTS13, SRFBP1, KNL1, MT1G, LETM1, GCDH, SRP9, PDE6G, NET1, VEZT, DYRK4, REXO5, MAP3K4, RABGGTB, CBR1, DNTTIP2, EEF1B2, TBCB, ZDHHC6, AP4B1, KLRF1, COLGALT1, BIN1, TMEM176B, HAUS5, CCDC88C, NDUFB11, CD24, BCAT2, CAPN2, DYNC1I2, TRIO, CD36, ARMC1, UBE2G2, HACD3, ENOPH1, PDHX, DOCK10, PRMT7, METTL5, ARHGEF39, HACL2, FARS2, LILRB1, AVPI1, DIMT1, DCPS, M6PR, RPS20, ARL1, SNRPA, NDC1, CS, PRPSAP1, HELLS, APOOL, THUMPD2, COX7C, DPH5, ATP8B4, LRRC8C, CD200R1, MRPL39, ROMO1, COMMD10, FIBP, NAP1L4, TEX264, POLR2G, ATXN7L1, YWHAQ, EXOSC10, PDZK1IP1, TTC39C, ACACA, KIF16B, SLC43A3, CCT3, KIF4A, CDC25B, PSMB7, CSTPP1, COPS8, SEC31B, MBNL2, RPL32, MS4A7, SAAL1, DPCD, TMEM168, QDPR, PSMG1, MYO1E, CES1, SIAE, LSM8, KLHL20, RPS16, SYT11, CDK1, HLA-DPA1, MRTO4, CAMP, POLR3A, FEN1, RPL4, IMPACT, PRDX4, DPP7, SUCLG2, C8orf33, PYHIN1, RALA, SAT2, RPIA, GZMB, CKS1B, ACSL5, MTHFD1L, FBXO25, MNAT1, HDAC9, SDHA, PSMG2, AQR, GRSF1, RNMT, AAMP, LSM1, TIMM13, CDCA7L, FCN1, GPI, RANGRF, DEFA4, TMED9, RPL10, GLCE, CD79A, MTX2, ARV1, GOSR2, CTNNBL1, TTC31, GPS1, AKR1C3, CTPS1, SSR4, GPATCH2, NDUFA3, BCL2, MAL, GPR174, PHACTR4, AUNIP, FBXO5, CD2, RPS15A, STRADB, FAHD1, UGGT2, ABCC3, MLST8, POLR2M, ANXA2, RIOK3, GPRIN3, TRAP1, TTC38, USP45, PEPD, GINS1, TOP2A, ATP6V1F, MRPL13, CD160, TAMM41, AHCY, RPAP2, TFRC, ARL4A, PWP1, CLEC4D, PFKL, PPA2, PLEKHA1, NAT10, CDKAL1, SCFD2, RCC2, CD99, ERGIC3, NDUFB2, CSNK2A1, DDRGK1, CLOCK, NRG1, CSNK2A2, GOLT1B, CLINT1, SS18, C10orf88, MAP3K7CL, RIOX2, PDHA1, CDK5RAP1, SLC27A1, SLFN5, MFSD11, OLR1, SPARC, TRUB2, TBC1D9, SKA2, CHD6, BIRC5, MTFR1L, NEK3, FH, MDH1, EIF3M, GUF1, GZMA, MRPL40, BTRC, SLC46A3, POLR2H, RPS17, MRPL9, ARHGAP24, TPM4, ARHGEF7, PDSS2, TTC14, RPS7, CENPW, GNPDA1, MECR, CEP290, ITGB1, AZU1, CTSG, NIT2, SRP68, PITRM1, EXD2, DMAC1, UBE2N, TMEM14B, CPT1A, CCDC43, ABCD4, SNUPN, EEFSEC, NCOA7, HIPK2, KIF20B, MTX3, ASRGL1, KPNA6, PHF19, TIMMDC1, P2RX7, PARK7, NACA, GNPDA2, AP2B1, ANXA1, RASGEF1B, TTF2, EXOSC5, ECHS1, GPAA1, SLC27A4, ARHGAP18, LAIR1, PIP4K2A, KICS2, NIPAL2, SLC25A5, UQCRB, N4BP2, CD226, STX18, LCK, HK3, LYPLA1, HYAL3, OXCT1, CX3CR1, ADISSP, HCFC1R1, UQCRFS1, UBE3A, TUBB6, ERCC8, FYN, RDH14, GSTO1, YIF1B, NUDT19, SNRPD3, ITGAE, LRMDA, SPDL1, LRRC40, PID1, PFDN4, MRPL58, CCND2, DIS3L2, CD163, SCCPDH, TNFRSF25, DHX57, CSTF2, DPP4, AIMP2, TARM1, CHMP6, SPHK1, RUSC1, PLS1, HDHD2, MT-CYB, ATP5PO, EID1, HCFC2, PLA2G15, CPVL, ARHGEF9, CPSF6, CCDC167, PCID2, TRMT2A, COQ5, NAA35, AAGAB, RBM19, SINHCAF, FHL1, SELENOW, RPL24, TXNDC15, EZR, MCM6, VPS52, ELP4, ARHGEF3, DERL3, BCCIP, POP4, RABGGTA, DZIP1L, SRPRB, THOC2, PIN4, CD180, HMGN3, CUL5, TCEA1, PTGES2, ANKRD13C, CMC1, UQCRC1, LMNA, CALM1, KIR3DL2, VRK2, ABCB8, HAVCR2, LILRA4, MTCH2, PDHB, SUMF2, KLF12, MRPS12, CHEK2, ZDHHC4, SERPINB10, KLHDC4, ADA, HMGXB3, SMPDL3A, CYFIP2, GRN, ABCD3, FGD2, VILL, PLLP, ATRN, JMJD4, AIFM1, ACOT2, TUBB1, LPXN, XPO4, SLC10A7, ACO2, HEMK1, ENTPD5, IPO9, FRMD3, LETMD1, UPRT, RNH1, BTF3, COX6C, SQLE, PLEKHG1, MTDH, RTL8A, CLIC3, ERI2, SPTAN1, LRRC75A, ZMYM3, MMP8, SLC50A1, MRPS18A, SMC1A, CENPE, SERBP1, EEF2, ANKRD28, MRPS2, CEBPZ, VAT1, UMPS, ELP6, AGA, SGSH, TMX1, RPL17, ABHD14B, TSR1, VPS50, GART, ENPP4, SMAD1, SMIM15, ATP5F1A, RNF7, GTF3C3, IFI27L2, OGDH, RMDN3, LTF, RBM17, HBA1, PGRMC1, BMS1, IVD, DCTN1, EEF1A1, CHCHD3, ASB13, RUVBL2, EMB, MEIOC, CD86, NPRL3, CHORDC1, RAD54L2, IDH3A, IL7R, CDC16, SHCBP1, CEACAM6, STAB1, LRP1, CIAO3, PTPN22, FASTKD2, RTRAF, KIR3DL1, MGST1, SYNC, RABL2B, RAB34, RPL9, TBC1D9B, DEFA3, DYNLT3, SNX9, MT-ND6, TXK, CMAS, METTL17, STAMBPL1, LY9, PIGC, KTN1, TANGO6, RFC4, MRPL24, SPN, TRAPPC6A, MT-CO1, CYP1B1, ALDH2, SUMO3, PRKD3, IL10, BCL2L15, TRAPPC13, SLC39A11, EIF2S1, RBM41, PTPN9, SPIN4, PIGN, SMARCE1, RPL8, TMEM109, VPS25, NDUFS7, SH2D2A, AQP3, VPS45, TATDN1, MAP4, CCAR1, TES, ARMH3, SSB, UCKL1, TMED10, RPL15, ANKRD36B, PPM1L, ADH5, ABCE1, CD151, MYC, TMX3, YES1, RPS19, HPRT1, MMAB, VWA5A, PDE4D, DPH6, PDIA4, RPS3A, TMEM256, AP2S1, NCEH1, JOSD2, PPA1, SHMT2, RPL12, RPS23, MROH1, TNS3, MS4A1, TYW3, C12orf57, SNRPN, HSD17B10, ANXA4, MRPS33, ATPSCKMT, RPL22, CTSO, RPS28, GADD45GIP1, RBM38, NME2, NR2C1, RRM1, IPO7, TARS1, PACS2, PDCD5, NAA20, VSTM1, NCAPG2, LIN7C, AGPAT5, GSAP, HIRIP3, CAPN1, SAMM50, NUCKS1, NDUFAB1, DNAJC24, TIMM17A, CD81, ADCY3, DZIP3, HMG20A, OXA1L, TMPO, TACSTD2, NDUFA10, ZAP70, NUS1, PMVK, SPTSSA, FHIT, ALG5, EIF2B1, SCP2, VCL, KIAA1191, AGPS, RSPH9, DTYMK, LCN2, SAMD3, SLC26A6, BPI, SPINT2, KIF23, CRBN, NAALADL1, NME3, THEMIS, MMACHC, GCNT1, LANCL2, SREBF2, STX1A, SMARCB1, KIF2A, TUBE1, COMMD6, GNG11, RAB6A, SSR3, MOCS2, NBDY, TRAPPC2L, ATP1B3, MTLN, STING1, ATAD2, GATB, ZWINT, PREP, SPRYD4, SYNGR1, MLH1, NT5C, MPIG6B, CDR2, TMEM135, SLC25A6, DCLRE1A, STMP1, CHD1L, SLC25A35, CD69, PKM, ZWILCH, GMPPA, FUOM, GRWD1, COMMD3, SLF2, ETS1, GLRX3, IARS1, SH3BGRL, LSS, MRPL20, SMIM10L1, PIK3R1, KIF15, ARNT, EIF3F, DHX30, RPL26, CENPO, SREK1IP1, GNA12, GALNT2, RPS3, RAB13, AKR1A1, RPS24, FTSJ3, ZFR, ASGR2, DNAJC8, RPL18, GUSB, TESPA1, H4C3, RPUSD3, CMTR2, MCCC1, RPLP0, ATF7IP2, PTCD2, FKBP3, B3GAT3, PRMT2, LIPA, RPP30, PECR, EXOSC1, RNF170, LTV1, GOT2, ENOX2, LRRC41, GSTP1, ITGA2B, HP, PIGS, USP5, FASTKD1, CD79B, AFG2A, YARS1, TK1, RPUSD4, PARL, RRM2, CALHM2, SCFD1, SND1, CEBPE, EML5, ATP5MC2, ATL3, DCAF13, DLAT, PPIB, ZNF302, MAP4K1, SNRPF, TRMT5, STMN1, YWHAE, YEATS4, BTK, DEPP1, SLC18B1, UBXN8, HK1, SEC61G, MRPS7, PPP3CC, RPL37A, TRUB1, ANXA5, HNMT, EGR2, ALG13, NUP42, CTSB, CD300C, MRS2, RPL36, TUBB2A, SNRNP27, CDCA7, RPS8, ATAD1, ACER3, MYO1G, DEFA1, AKIP1, SELENOS, ALDH1A1, SUPT7L, GASK1B, GLO1, PGD, MOB1B, ELAC2, COX10, PRPF39, TADA1, NFU1, PTPN18, SKIC8, SMARCAD1, ECHDC2, ETHE1, PEA15, DMAP1, HSCB, DCK, TCL1A, BCAP29, PASK, RASGRP1, SMIM19, SLC35D4, CENPK, TELO2, COPZ1, HBS1L, LARP4, WDR70, LGALS1, VPS13C, KLHDC3, PF4, TRMT1, POLQ, AHR, CANX, RSU1, ACSBG1, PMS1, RPL37, SEMA4C, STARD4, MRPS16, PRSS57, CBLB, TMED3, ACSS1, PRKAR1B, TSEN15, PLD3, NME1, HCFC1, PRDX1, TMEM18, DCTN5, MT1X, SNX17, TMEM107, DUSP10, BDP1, MRPL27, NDUFAF3, NCR1, CCDC14, MPI, MYDGF, METAP1, PHYH, GGA2, SNCA, ILF2, NUDCD3, TP53I3, SLC16A1, TIPARP, SNRPE, UQCRH, PTPN1, FXN, UQCC2, INTS14, CBX5, GPD1L, CLPB, RUSC2, ENOSF1, EXOC2, ARL2, ARL4C, TCF12, SLC25A24, ATP5F1B, ATIC, PPIE, TENT5A, ATE1, SERPINB8, CENPT, COQ4, TRABD2A, LGALS3, AIMP1, MRPL14, MAGED1, MVB12B, NDUFC2, NUP37, PCLAF, MKS1, CSTF3, EIF3E, POLA1, BNIP1, HIKESHI, AASDH, NIFK, ARHGEF6, CYCS, ACOT7, VGLL4, OLA1, TOMM7, MAIP1, MTR, LBHD1, CD3D, XPOT, RAD23A, EPRS1, PDE4A, PSMA5, DRG2, RRAGB, SMIM30, FASTKD3, CCR7, PIGK, SCPEP1, WDR41, ZMYM4, COMMD4, MS4A6A, GDAP1, MLC1, RPS12, ESYT1, PAXBP1, CCDC6, MT1F, TMEM14C, NNT, NAXE, MBNL3, UGDH, JCHAIN, CENPF, GPR183, KLF4, MT-CO3, MRPL42, ACAD9, UCK2, QTRT1, MLLT3, MRPL22, PHF14, PLXND1, TC2N, CDC45, TMSB10, TMEM141, WASHC5, TLE5, ITM2A, GFM1, NDUFS6, APEX1, RPL13, CISD3, STOML2, FOXK1, PFKP, DDB2, RPL6, ARFGAP2, COMT, PYURF, SLC17A9, HEATR3, RMND5B, ARID5B, COX5A, PACRGL, RARS1, DIS3L, ASF1A, FARSB, TCERG1, DNM1L, SFXN1, PGAM5, CPSF3, ACP2, FCER1A, TMX2, ANAPC10, ANP32E, EIF6, CEBPZOS, GGCT, LTBP1, HLA-DPB1, STOM, ENO1, ATF4, GLMN, ABCB7, SEC11C, GORAB, HLA-DQA1, LAIR2, RACK1, UTP14A, PDIK1L, TNS1, IKZF3, GOLGA8B, TMEM242, RPSA, CCDC22, PRKAR2B, SRR, APRT, NAE1, FUT8, COA4, EFL1, ATXN10, ESD, ZBTB14, ADA2, ATP5MC1, CCDC73, LY86, RAD51B, CLEC1B, ITGB1BP1, CYB5R3, YARS2, CEP85, GPX7, GTF3C6, CCT6A, CD244, INTS10, PCCA, CPSF1, RORA, TFDP2, UFL1, TIMELESS, ZBTB43, RFK, DDX11, RPTOR, SLC35B4, ALDH18A1, ATP5MC3, MTHFD1, POLR2L, NAA15, SPTBN1, GSTCD, COX7A2L, BPNT2, VASH1, PTTG1, COMMD8, NAA25, SVIP, CCNB1, GRAP2, RPS4X, SNX4, ARFGEF2, HUS1, BET1, PNP, ZNF121, CDCA4, VDAC1, RBMX, OAZ3, LEF1, RAB44, NLK, DNAJC16, LSM5, SSBP1, TYMS, MRPS27, CMPK1, SEPHS1, S1PR5, SUN1, TRIM44, SLC39A10, DMTN, ATPAF2, GK5, DLD, GUCY1B1, NAXD, EIF3G, PRDX2, HNRNPA2B1, SLC25A39, NDUFAF5, RAD17, NDUFV1, PPIA, MARCHF1, ITGB3BP, RAP2B, DCTD, MT-ND5, SLC16A7, RPL27, DPYSL2, FASTKD4, CRISP3, MS4A3, EIF2B3, ZDHHC2, OPTN, ITPA, DCAKD, DNMT1, SERF2, SLC7A1, MTRR, CLU, CEP250, BEX3, PHPT1, PTGES3, GNLY, SLC43A1, LRPPRC, MRPL43, C17orf75, PSMC2, CCR2, MAN2C1, RRP1B, UBA5, COG6, MRPL3, ZNF575, DHCR7, TTLL1, CTSH, MEI1, PLIN2, ANKRD55, SERPINB2, EOGT, ENTPD6, SCRN2, PJA1, DPAGT1, SNX22, DDX39A, PSMD14, ITFG1, FLAD1, SUCLA2, ACYP1, CHIT1, SPON2, NAA80, SLC9A9, ATXN7L3B, MPDU1, ELANE, MRPS9, ATP6V0E2, MYBL2, FBXW5, CCDC66, MED24, RPS27, RNF26, ALG3, RPL19, USP36, XTBD1, EZH2, CPNE3, ASGR1, PHACTR2, RRP15, ABCA13, BCL11B, SEM1, NRIP3, TRAM1, MPV17, NLRC3, MCM3, ZNF770, MRPL21, SMPD4, TPST2, PADI4, MRPS11, METTL2A, SERGEF, HADH, NUMA1, FCRL6, SCIMP, PRKCQ, NKG7, CTTN, COL17A1, C12orf75, GLOD4, ANKRD36C, IDE, ST3GAL5, CD99L2, PSMC3, TCN1, HIVEP3, PRRC1, PEBP1, LDLRAD4, CKAP5, PEMT, MBTPS2, MRPL36, VAMP8, MDH2, MRTFB, XPNPEP1, MED12L, CZIB, FASTK, AGK, SIL1, C11orf58, APPL1, RPL31, KLRB1, GAPDH, NTPCR, KIF13B, KDM4C, PRKACB, TCF4, ARMCX6, ARL2BP, RUNX1, NDUFB4, PSMB6, MYL6B, CLIP4, SNX5, VPS35L, GSS, GABBR1, DYNC2LI1

Column: mmc4.xlsx-Figure_3A-HNC_and_NSCLC_mPMN-MDSCs
Genes (87): THBS1, CD74, LCN2, LTF, CD1D, RGCC, CD274, FOSB, RPL35, MS4A7, MMP8, IL10RA, BPI, GPBAR1, TCN1, MS4A3, ITGA2B, AHNAK, RPL22, CD79A, ASGR1, CD24, ABCA13, CD300C, ITGB5, CD86, RPL10A, RPL4, TMED3, OLR1, SCARB2, CLEC1B, SNRPD2, RNASE3, COX6C, CD79B, ANXA2, OLFM4, RPL15, NDUFB2, NKG7, PPBP, RPSA, CD69, RPS20, CEACAM8, GPR183, CAMP, PTGER2, RPL36, CTSH, RPS4X, TFRC, TUBB1, RNASE2, SERPINB6, RPL18A, STOM, CPVL, RPS5, ITGB1, RETN, ENPP4, S100A10, EGR1, PLAC8, HP, PLAUR, COL17A1, EIF3E, CXCR5, CD36, RPS19, MMD, CRLS1, RPS12, METAP2, DPYSL2, COMT, TGFBI, CYBB, AKR1A1, RPS28, VCAN, PRNP, ITGB3, PLXNB2

Column: mmc4.xlsx-Figure_3A-Unnamed_1
Genes (97): DEFA3, OLFM4, RPL36, HLA-DRB3, MS4A3, COMT, RPS28, EGR1, TCN1, SCARB2, ITGB1, CD36, LCN2, RPL4, GPI, CD1D, DEFA1, RPL35, TGFBI, SNRPD2, DEFA4, ENPP4, OLR1, STOM, VCAN, METAP2, CRLS1, GPBAR1, CD300C, NKG7, RPL18A, PPBP, RPS20, CLEC1B, RNASE2, PLAUR, MMP8, CD86, CD74, RPL10A, THBS1, PLAC8, RPS17, FOSB, DPYSL2, CAMP, MS4A7, PLXNB2, CYBB, S100A10, ITGB3, HLA-DQA1, ANXA2, CD79A, RPS12, RPSA, CD69, PRNP, RPL15, PTGER2, AKR1A1, HLA-DPA1, RPL22, RPS4X, TUBB1, COX6C, BPI, CPVL, RNASE3, IL10RA, NDUFB2, GPR183, CXCR5, RPS5, SERPINB6, CD79B, EIF3E, LTF, CD274, CD24, CEACAM8, RETN, COL17A1, ABCA13, RGCC, ITGB5, DEFA1B, RPS19, HLA-DRA, CTSH, HP, TFRC, AHNAK, ASGR1, MMD, ITGA2B, TMED3

Column: mmc4.xlsx-Figure_3A-MM_mPMN-MDSCs
Genes (60): KLF9, SOCS3, CDK9, SPHK1, GADD45B, ST3GAL4, CSF2RB, PLEC, CHKA, P2RX4, CST7, PIM1, KLF10, GADD45G, ATP6V1F, GRINA, ATP6AP1, VEGFA, ICOSLG, RAB31, TGIF1, TPM3, SERTAD1, MYL11, IRF1, BATF, NDRG1, CCNL1, MUC1, DNAJB1, SPTAN1, KLF4, JUN, TNFRSF8, TGFB1, CTNNB1, TMEM128, TRA2B, LDLR, CD44, RIT1, GRPEL1, TFRC, RNF24, ZNF526, HBEGF, NR4A2, USP53, SLC2A3, NDUFB6, NUP58, NXF1, TNFRSF1B, CD83, HPS6, MAP2K3, EIF5, SCAMP4, MAP3K8, PLPP3

Column: mmc4.xlsx-Figure_3A-Unnamed_5
Genes (64): PLPP3, PIM1, CST7, RIT1, MAP3K8, NR4A2, TMEM128, MUC1, NDUFB6, RAB31, BATF, CHKA, GADD45G, KLF9, CD44, ST3GAL4, SPHK1, CCNL1, ZNF445, USP53, KLF4, ZNF526, JUN, SOCS3, SCAMP4, MAP2K3, MYL11, TFRC, EIF5, HPS6, IRF1, SPTAN1, TRA2B, TPM3, SLC2A3, CDKN1C, CTNNB1, PLEC, SIRT2, GRINA, GRPEL1, TGFB1, SERTAD1, DNAJB1, TNFRSF1B, GADD45B, NUP58, HBEGF, ATP6AP1, CD83, LDLR, ATP6V1F, PPP1R3B, ICOSLG, NXF1, CDK9, VEGFA, CSF2RB, RNF24, NDRG1, P2RX4, KLF10, TGIF1, TNFRSF8

Column: mmc4.xlsx-Figure_3A-SLE_mLDGs
Genes (78): HEXIM2, OTOF, PRKAG2, C9orf153, PAX2, AIM2, ETV7, DHX58, OR4C15, PSG8, CD177, OAS2, GDF6, ANGPTL6, ALKBH4, UNK, ACO1, PIR, VAT1, HFE, IFIH1, MMD2, IFI44L, EPB41L5, IRF5, IRX6, PLA1A, STYXL1, HES4, TEKT1, RAB43, GKN2, OAS3, IFIT2, CMPK2, ISG15, SMTNL1, SUN5, KIAA1958, H2BC6, UBE2L6, TLDC2, LY6E, TRIM22, CYREN, PRCD, H2BC5, DCDC1, ACRV1, FCGR1A, TRPV5, BTN1A1, RSAD2, IFI6, TMEM60, ATRIP, TRIM5, AGRN, IFIT3, PLSCR1, SUN2, HERC6, XAF1, SP140, NKD1, IFI44, GYPB, IFIT5, ABCG1, SPMIP9, OOSP2, MPIG6B, LIPA, RTP4, WDR86, MX1, IFIT1, IL23A

Column: mmc4.xlsx-Figure_3A-Unnamed_9
Genes (78): DCDC1, CYREN, IFIT1, IFIT3, IRX6, AIM2, CMPK2, SLC35A4, HEXIM2, IL23A, RTP4, GYPB, PRCD, HES4, MX1, WDR86, ATRIP, LY6E, ALKBH4, SP140, OOSP2, RAB43, IFIT2, TRIM5, OTOF, CD177, KIAA1958, HFE, BTN1A1, UNK, ACRV1, GKN2, SPMIP9, TMEM60, VAT1, SUN2, IFI44L, PLA1A, PRKAG2, PIR, PAX2, SMTNL1, C9orf153, OAS2, SUN5, IFI44, TRIM22, AGRN, OR4C15, GDF6, MPIG6B, NKD1, RSAD2, IFIH1, IRF5, PLSCR1, TRPV5, ABCG1, STYXL1, ANGPTL6, MMD2, ETV7, UBE2L6, ISG15, DHX58, H2BC5, ACO1, LIPA, OAS3, TLDC2, PSG8, HERC6, TEKT1, EPB41L5, XAF1, IFIT5, FCGR1A, IFI6

Column: mmc4.xlsx-Figure_3A-CD62L-_mPMNs
Genes (692): P2RY6, TNFAIP3, SDE2, ZMIZ1, MAP1LC3A, PLK3, ETS2, KCNJ2, PELI1, NFKBIZ, SLC38A1, AIF1, PIGX, DHX15, UBAP2L, NECAP1, PI3, CSRNP1, CREB1, MIDEAS, CMPK2, FTH1, IDO1, CCL3, DOCK10, PPM1F, SLC12A6, CXCL2, ADAM17, NLRP6, RSAD2, ARHGAP31, C1orf122, SLC6A6, PLD1, TTC21A, UBE2W, SIRT6, LYN, AMPD3, ACD, TMCC1, HIVEP2, ATP6V1G1, HNRNPC, MCTP1, RHOH, STARD8, PRDM1, AK4, STX4, CCL23, LMNB1, BEST1, RHBDF2, GIMAP4, ZFP36, STK40, MED29, ELAPOR1, ICAM1, GRAMD1A, TMEM50B, NOD2, CCR1, JMJD1C, SNRPG, MED11, CANX, SEL1L, TNFSF9, MAFF, ELK1, CHD2, IKBKB, ISG20, KPTN, TFEC, DHX58, CLEC4E, TUT7, TGFBR3, MNMIP1, ATG16L2, OASL, THBD, SELENOK, ERGIC1, ZNF267, OTUD5, TTL, RICTOR, CLIC4, IFIT5, GBP3, EIF5A, SIGLEC10, CREG1, KLF2, FOS, NCR3LG1, CHI3L1, ZNRD2, ARIH1, C6orf62, AP3D1, ERV3-1, KANSL2, CPD, ZFAND5, RPN1, CIITA, ZHX2, XBP1, RNF213, PTAFR, CYP27A1, SLFN5, NINJ1, AGAP3, PPIB, TRAPPC3, ARF4, LCP1, CLEC2B, IRF5, DDX21, WDR25, TAP1, PECAM1, SLC24A1, IL18BP, CDKN1A, CREM, PARP14, LPIN2, ZNF277, LAP3, MAGT1, NLRP3, GNB1, IRAK2, SERPINB6, GRINA, TREM1, C9orf72, PCF11, HSH2D, CDC42EP2, MX1, CRYBG1, CHIT1, SERP1, FOSB, KY, CCDC71L, ATP2B1, N4BP2L1, XAF1, EBI3, DENND4A, SNX8, METTL21A, ZNF292, ARF1, LHFPL2, MIA3, WDR82, LOC400499, TAGLN2, TWSG1, SECISBP2, FMNL3, ALDH1A2, DDX3X, HLA-E, CCL3L3, ARRB1, APOL1, P2RX4, CAMKK2, BTN3A2, ADAR, ITPR1, PPCDC, DDX39A, PSMB8, IL27, SLC15A4, ITGAX, BTBD19, SERPINA1, MYD88, KARS1, RTN4, RBM22, LAMP3, TSC22D1, PRRG4, ANP32A, CFP, SNX10, UBQLN1, GSE1, BHLHE40, LRG1, TRAF1, ZCCHC2, STAT4, LRIF1, CXCL8, MPEG1, EIF3D, RGL2, BATF2, SLAMF8, GPX3, IRF9, CISH, KMT2E, ADORA2A, OAS3, EML4, GLA, PDLIM5, ECE1, TNFAIP2, BCL6, DUSP5, BTN2A2, SQSTM1, TVP23A, HNRNPH3, CFAP58, EDEM1, IFIH1, TRAF3IP2, PMAIP1, TDP2, HIF1A, SDF2L1, ANKRD12, RND1, QKI, NPC2, CD74, PARP9, ARSB, NABP1, NUB1, COPS4, IDH2, IFT88, KCNJ15, MRNIP, CRTC2, PLIN4, SMG1, ATP6V1B2, SLC35E3, PTMA, CD22, TNFRSF10B, BCKDK, PML, FAM53B, FYB1, WDR91, PRR5L, SP100, FCGR1A, BCOR, CD274, PPP1R15A, IL1RN, IER2, TMEM231, SLC20A1, DOCK4, TNIP1, ERVK3-1, MAML2, EGR2, IER5, DTX2, GBP4, DEPP1, TOPORS, ELF1, CFD, WDR86, SLC31A2, PIK3AP1, NKIRAS1, MAP3K20, NIBAN1, TNFRSF14, NFE2L2, CASZ1, ISG15, MIDN, CCRL2, PTGER4, CLEC7A, RAP2C, STAT2, IGSF6, SMCO4, CCL4L2, SLAMF7, CYRIA, TET3, SELENOS, CASP4, GPR157, TASL, CMTM6, FPR2, FUS, LRRC8D, RIPK2, TMBIM1, CREBL2, HDGF, ADAT1, NEDD9, SLC25A13, C3, FNIP1, BMF, MDM2, ACSL5, DDX18, PDE4B, TTLL4, SEMA4A, ANKRD28, VILL, TIGD1, NFXL1, SERPING1, ZNFX1, COXFA4L3, CXCR4, IKBKE, PPP1R15B, SNX22, ZNF646, USP36, DEXI, FLCN, PATL2, ATG7, DSC2, GTF2H1, RALGDS, NAPA, SCARF1, NINJ2, GADD45B, GBP1, LGALSL, HM13, PNRC1, NBPF19, HERC5, STX12, MAP3K11, AFTPH, ARRDC4, PNPLA1, CD300A, SLC35B2, HCAR2, PLEK, ANAPC5, ANXA7, CWC25, ATP1A1, CCR3, ESCO1, RNF19B, AK2, TUBB1, KDM3A, VDR, LTAP1, FNBP1, DMXL2, NFX1, SPAG7, FSCN1, SPHK1, PTP4A3, TNFRSF9, IFI30, UBASH3B, PTPN1, ZNF200, HLA-A, TCF7L2, DOT1L, SCAP, IL1B, GNG2, BACH1, MX2, CPM, SLC43A3, TBK1, DRAM1, TOM1, ZNF710, IL1R1, IL2RA, GABARAPL2, RUFY2, SLC7A7, WTAP, BCL2L11, TAGAP, PDIA3, WNK1, ZCCHC24, C5orf58, LRRC25, MFSD2A, TAB2, P2RY13, GBP2, MAP3K13, PIK3R5, GPX4, ELF2, ARHGAP26, LAMB3, LIPA, FBXO42, LYRM4, MOV10, CHMP5, VMP1, TAP2, IFIT1, ETV7, FFAR2, LYST, CREBRF, CD69, LCP2, IFIT2, TGM2, FCGR2B, GSAP, STAT1, HSPA13, IVNS1ABP, CCDC97, SIRPA, C21orf91, PRDM8, ADGRE2, CREB3L2, CD53, HYOU1, ERBIN, DENND5A, UGP2, NFKB2, CD84, FBXL13, RPS16, TNFRSF1A, CMTR1, AZIN1, GSTO2, MAN2B1, MYDGF, TMEM272, RNF175, ACO1, PLAC8, ANGPT1, SERPINB9, M6PR, HSPA5, DNAJB9, GPS2, TSC22D3, SECTM1, RAP2B, RELA, BTN3A1, SLPI, RAB21, NEU1, TMEM140, DDX60, MOB3C, C17orf107, CEP83, ZBP1, DLEU7, PITPNA, PTTG1IP, PNKD, SAMHD1, BTG2, LILRB3, EPHB1, SLC11A2, ADM, DYNLT4, GLUL, IL1A, CFLAR, PSME2, STARD7, ADGRE5, TNFAIP8, TP53BP1, SEMA7A, PLEKHO1, RBBP6, CD4, NDUFAF6, HCAR3, SLC9A8, TBXAS1, CASP10, HSP90B1, PPIF, PLAU, OAZ2, CIMAP1B, XPO6, DUSP6, NFKB1, IFIT3, GTF3C6, OXSR1, MGLL, TXNRD1, FBRS, CCNL1, GBP5, FKBP15, CTSC, CASS4, RNF144B, EVA1B, DCUN1D3, DNAJC3, TMED10, PGGHG, AQP9, CXCL16, ADPGK, WDR74, PRPF40B, KLF10, GGA1, TCFL5, CHRNE, TANK, DGKE, NCOA4, TBC1D30, SPAG9, EIF1, ALPK1, SGK1, GORASP2, REC8, BCL2L1, CASP5, CD48, PLEKHG2, GPBP1, EIF1B, GALC, PTPRJ, BTN3A3, EPB41L5, LPAR6, HMOX1, TRIP10, PLEKHG6, VPS9D1, OLR1, CREB3, HLA-DRA, LSS, MARCKS, KCTD20, FAP, B2M, KLF7, RILPL2, ATP6AP1, NR1D1, TACC1, SRRM2, EMD, PER1, TMOD2, CXCL10, REPIN1, STARD3NL, CIRSR, MRPS6, STK26, SEMA4D, APOL2, UVRAG, RANBP2, ATP6V1C2, LAMTOR3, B4GALT1, EYA3, IFI6, DDX3Y, UBQLN4, UBE2L6, ARFIP1, ACAA1, GRB2, UBR4, HLX, GK, KRAS, SMG7, PLK2, EGR3, SEC14L1, PLEKHB2, MANF, HLA-B, CDC42BPG, RAB11FIP4, ALCAM, SRGN, PSMB9, TRAF3, PTPN6, VCPIP1, TM9SF4, TNFAIP6, ZNF438, TLDC2, UXS1, KATNBL1, NUBP1, CMTM7, PSEN1, PDIA6, PLEKHM3, GPR108, FNDC3B, TCOF1, CCL4, BID, PILRA, RAB8B, TPP1, ZNF7, MYH11, EPM2AIP1, NBR1, SUPT5H, CSF3R, TRANK1, MLLT6, TSNARE1, NOP10, CERK, ZNF333, OXA1L, METRNL, WARS1, SCN1B, ALOX5AP, UPB1, SAT1, SH2B3, SERTAD2, CD44, CD83, TLR2, ZEB2, NFAT5, SIK3

Column: mmc4.xlsx-Figure_3A-Unnamed_13
Genes (693): ISG20, CFD, CD4, EPM2AIP1, TGM2, WTAP, SNX10, PGGHG, GNB1, TNFRSF9, METTL21A, CHIT1, TAGLN2, ANP32A, EGR2, TFEC, BCL2L1, CXCL16, SEMA4D, OAS3, HLA-B, ZCCHC24, IFI6, ARRB1, CHD2, P2RY13, CMPK2, CMTM6, ATP2B1, FNBP1, SPHK1, GTF2H1, NBR1, AFTPH, ACAA1, PLK3, SIGLEC10, CLEC2B, FYB1, DDX18, AQP9, STX4, KDM3A, LILRB3, HERC5, MRNIP, DNAJC3, IFIT2, IRF9, CREG1, KLF2, SECTM1, SCN1B, LRIF1, SERTAD2, CLIC4, OAZ2, CWC25, CD44, FCGR2B, TP53BP1, TNFAIP2, PELI1, DHX15, LAMB3, ZNF292, ZNF117, GABARAPL2, M6PR, ZMIZ1, XPO6, BATF2, RAB8B, EIF3D, SLC6A6, SLC12A6, STK26, ICAM1, WDR82, DCUN1D3, NBPF19, MNMIP1, CFP, KPTN, CHMP5, TCOF1, TTLL4, REC8, CSF3R, NOD2, TVP23A, CD69, IL1B, BHLHE40, RICTOR, STAT2, UBQLN1, SLC9A8, BEST1, IRAK2, GPS2, PSMB8, LHFPL2, REPIN1, LPAR6, ZNF710, CD22, OLR1, ZNRD2, PMAIP1, PDLIM5, RNF19B, CASP5, SECISBP2, PNRC1, GGA1, KARS1, HDGF, PLD1, GBP4, FFAR2, SAT1, BMF, MOV10, CREB1, BCKDK, C1orf122, WDR74, ZEB2, IL1RN, RILPL2, SDE2, C21orf91, UXS1, SIK3, DDX60, TCF7L2, TNIP1, IKBKE, RAP2C, DMXL2, TM9SF4, EMD, PDIA3, MDM2, CRYBG1, SEMA7A, CD48, ADAM17, HSH2D, RELA, SLC11A2, FUS, DRAM1, SOD2, NFKB1, CDC42EP2, MAFF, BCL2L11, HLA-A, HSPA13, BCOR, RAP2B, HCAR2, AZIN1, DOT1L, IKBKB, ELF2, DEPP1, ZNF646, ERV3-1, CD74, SP100, PER1, ARIH1, CYP27A1, CERK, TIGD1, DHX58, UBE2L6, CCR1, FOSB, ADAR, VILL, VPS9D1, SLC20A1, HIVEP2, ZFAND5, ACO1, UVRAG, PLEK, LAMP3, ACD, IGSF6, ITPR1, C5orf58, PPP1R15A, PLEKHG2, TMBIM1, NINJ2, MYH11, CPM, NCR3LG1, RBM22, PLEKHO1, MAGT1, PIK3AP1, CLEC7A, EPHB1, GBP5, OXA1L, DLEU7, C6orf62, RND1, IL2RA, TACC1, TRAF3, ADM, HM13, WNK1, LYRM4, CCR3, PRR5L, ACSL5, PECAM1, MYD88, HNRNPH3, ADGRE2, SNX8, PLIN4, CLEC4E, EBI3, UGP2, C3, CCRL2, TNFRSF10B, NFKB2, JMJD1C, TSC22D3, CDC42BPG, LYST, LTAP1, PILRA, GPR108, CCL3, EIF5A, ARFIP1, GBP3, TMEM50B, PRRG4, IER2, BTN3A3, MIDN, CREB3, XAF1, BTN3A1, NFAT5, SEMA4A, PRPF40B, ANGPT1, PLEKHB2, TMEM272, MX2, CREM, IL1A, LCP1, IFIT1, KCNJ2, CREB3L2, CCL4, GSAP, ATP6V1C2, RIPK2, KANSL2, MFSD2A, LAMTOR3, ALPK1, ATG16L2, BTN2A2, LMNB1, MAP1LC3A, GK, EIF1B, NFKBIZ, PTAFR, NLRP6, IFIT3, GPBP1, SDF2L1, NAPA, TTC21A, SH2B3, KMT2E, CTSC, HNRNPC, ZHX2, FBXO42, SLPI, CASS4, SRRM2, B4GALT1, PML, PPP1R15B, MED29, TNFAIP3, FLCN, NABP1, LIPA, PITPNA, ZNF277, CDKN1A, AIF1, MAML2, TOPORS, CCNL1, CRTC2, CD300A, ZNF7, IFIH1, TNFAIP6, HLA-DRA, TLR2, ERGIC1, P2RY6, DDX39A, GLA, KCTD20, GTF3C6, TMOD2, CANX, ATG7, PARP14, IL18BP, PPM1F, MAP3K13, PPCDC, PARP9, THBD, SLC43A3, BTG2, SLC31A2, GPR157, ITGAX, HLX, SELENOS, PIK3R5, ZNF267, PCF11, NUB1, ARHGAP26, ZFP36, BACH1, LCP2, GLUL, SQSTM1, DTX2, LYN, C17orf107, ADORA2A, AMPD3, IVNS1ABP, STARD8, RHBDF2, EPB41L5, SLAMF8, GALC, GORASP2, OTUD5, STK40, PI3, ARRDC4, TAP2, P2RX4, ESCO1, CHRNE, KRAS, PNKD, LAP3, ECE1, WDR86, MRPS6, TRAPPC3, NOP10, ADAT1, ANKRD28, PPIB, MAN2B1, ISG15, RSAD2, LGALSL, HCAR3, ATP6V1B2, TPP1, IRF5, FTH1, EML4, SLC25A13, FCGR1A, PTPN1, MARCKS, DOCK4, RTN4, FPR2, SCARF1, GSE1, APOL2, ZBP1, GSTO2, OASL, TMEM231, TBXAS1, EGR3, MIA3, PLAC8, KATNBL1, METRNL, FMNL3, IFIT5, RAB21, MOB3C, AK2, DYNLT4, SLC7A7, UBE2W, ADGRE5, SPAG7, SAMHD1, SIRPA, VMP1, USP36, CASP4, KCNJ15, TSNARE1, CCL23, SLC15A4, DEXI, PTTG1IP, RPS16, VCPIP1, SNX22, HMOX1, PPIF, ZNFX1, CCL4L2, B2M, PTPRJ, AGAP3, ETV7, NEDD9, CREBL2, TET3, SUPT5H, PSMB9, WDR25, VDR, CCL3L1, ARF4, CIITA, UBR4, GNG2, SPAG9, FAM53B, ARF1, PLK2, CMTM7, PSEN1, FKBP15, DSC2, TMCC1, PLEKHM3, TAB2, CASP10, MPEG1, GPX4, TMEM140, ZNF438, RANBP2, FOS, CYRIA, CASZ1, SLC24A1, CXCL2, ERBIN, FNDC3B, NDUFAF6, TCFL5, PDE4B, RHOH, TTL, RNF175, RUFY2, SRGN, RALGDS, PIGX, SERPINB6, N4BP2L1, PLAU, MAP3K11, SLC38A1, ERVK3-1, IDH2, DUSP6, PRDM1, CFAP58, CIMAP1B, ARSB, RBBP6, IL27, RNF144B, SERPING1, TDP2, SMG1, PTP4A3, GPX3, PATL2, GRINA, NR1D1, ELK1, ZNF200, COPS4, TRAF3IP2, SERPINB9, TUT7, KY, STARD7, SLC35B2, GADD45B, HSPA5, SCAP, CEP83, UBAP2L, NFE2L2, CREBRF, CFLAR, UBQLN4, TSC22D1, EIF1, IFI30, DDX3X, BCL6, CISH, FBXL13, NEU1, PLEKHG6, ETS2, PTGER4, ADPGK, HLA-E, TNFRSF14, NKIRAS1, HIF1A, PTPN6, STAT1, ATP6AP1, PTMA, DENND5A, COXFA4L3, TBK1, SERP1, SELENOK, ALDH1A2, TGFBR3, CPD, LRG1, UBASH3B, SLC35E3, MX1, TWSG1, TOM1, ARHGAP31, CMTR1, IER5, FAP, TXNRD1, ANKRD12, NFXL1, IL1R1, MCTP1, TAP1, CCDC97, STAT4, AK4, ANXA7, GRB2, DENND4A, SMG7, ZNF333, CCDC71L, CD274, TAGAP, GIMAP4, QKI, FSCN1, NLRP3, PRDM8, NINJ1, TUBB1, TRIP10, CHI3L1, TMED10, SNRPG, ATP6V1G1, NECAP1, DNAJB9, LPIN2, SEC14L1, TANK, LRRC25, WARS1, NUBP1, CAMKK2, PDIA6, IFT88, CIRSR, TNFRSF1A, ATP1A1, KLF7, GBP2, CSRNP1, DDX3Y, APOL1, SIRT6, OXSR1, RAB11FIP4, RNF213, XBP1, HYOU1, IDO1, ALOX5AP, CD53, TREM1, RGL2, DOCK10, SLAMF7, C9orf72, CXCL8, ANAPC5, FBRS, NCOA4, TBC1D30, GRAMD1A, NPC2, MYDGF, WDR91, EVA1B, STARD3NL, GBP1, NIBAN1, DUSP5, SLFN5, ALCAM, FNIP1, DDX21, PSME2, STX12, MANF, MIDEAS, MAP3K20, DGKE, BTBD19, TASL, TNFAIP8, SGK1, PNPLA1, MLLT6, MED11, TLDC2, SEL1L, ZCCHC2, CD84, LSS, KLF10, SMCO4, HSP90B1, BID, TRANK1, TNFSF9, RPN1, ELF1, CXCR4, EYA3, ELAPOR1, SERPINA1, AP3D1, NFX1, EDEM1, TRAF1, LRRC8D, CD83, CXCL10, UPB1, BTN3A2, MGLL
